Gene lists read by software from the paper's tables and supplementary files (Rummagene). Names were converted to human gene symbols, whatever the organism studied; row order is not kept.

Genes (8): KIR2DS3, KIR2DS4, KIR2DL5B, KIR2DL5A, KIR2DS2, KIR2DL2, KIR3DS1, KIR2DS1
Column: 41598_2019_Article_39291.nxml--Unnamed_0
Caption: Cox regression analysis showed that only KIR2DS**4**  Cox regression univariate analysis for the association between polymorphisms in KIR genes or FcγRIIIa and outcome of the patientsPFcγRIIIa V158F*KIR2DL2KIR2DL5AKIR2DL5BKIR2DS1KIR2DS2KIR2DS3KIR2DS4†KIR3DS1KIR3DP1¥

Paper: PMC6385198
